Paper: PMC6128237
Source: Rummagene, which extracts columns of genes from supplementary tables. Genes are given as human symbols even where the study used another organism, and not in the table's order.

Column: HEP4-2-1095-s001.docx-0-Symbol
Caption: Click here for additional data file
Genes (10): PPARG, TNFSF11, COL1A1, ALPL, FABP4, IGFBP1, FN1, IGFBP3, ADIPOQ, RUNX2
